Source: Rummagene, which extracts columns of genes from supplementary tables. Genes are given as human symbols even where the study used another organism, and not in the table's order.

Genes (8): PAX8, PITX2, OPCML, TNFRSF25, GDNF, PTPRN2, TCF21, MTHFR
Column: 1476-4598-7-62.nxml--Unnamed_0
Caption: encode proteins with metabolic function, and three loci belong to no particular group (Table **3**)  Putative biological role of the 22 statistically significantly hypermethylated lociGDNFGP1BBOPCMLPENKPTPRN2SFRP1SFRP2TNFRSF25HOXC9NEUROD1NEUROG1PAX8PITX2TFAP2ATCF21CYP1B1MT1GMTHFRSLC38A4ABCB1RARRES1WDR33

Genes (22): NEUROG1, HOXC9, SLC38A4, TFAP2A, PTPRN2, GDNF, RARRES1, PAX8, SFRP1, TNFRSF25, GP1BB, NEUROD1, PENK, CYP1B1, PITX2, ABCB1, WDR33, OPCML, TCF21, MTHFR, SFRP2, MT1G
Column: 1476-4598-7-62.nxml--Gene_Symbola

Paper: PMC2483990
